Paper: PMC7982650 (part 14 of 45)
Source: Rummagene, which extracts columns of genes from supplementary tables. Genes are given as human symbols even where the study used another organism, and not in the table's order.

Column: Data_Sheet_2.xlsx-Table_S5-Unnamed_11
Caption: (Ishigaki et al., 2020). The details of the two GWAS data are provided in **Supplementary Table 1**  Click here for additional data file
Genes (1639): A4GALT, ABCA3, ABCC1, ABCG1, ABHD17B, ABI3, ABI3BP, ACAP2, ACKR2, ACKR3, ACKR5, ACTB, ACTN1, ACVRL1, ADAM10, ADAM12, ADAM15, ADAM19, ADAMTS10, ADAMTS15, ADAMTS5, ADAMTS7, ADAMTS9, ADAMTSL1, ADCY4, ADCY7, ADD1, ADD3, ADGRA2, ADGRF5, ADGRG3, ADGRL1, ADGRL4, ADIPOR1, ADIRF, ADSL, AEBP1, AFAP1L1, AGPAT4, AGTRAP, AHDC1, AHI1, AHNAK, AHNAK2, AK1, AKAP12, AKAP9, AKNAD1, AKR1A1, AKT3, ALG8, ALPK3, AMOTL1, AMOTL2, ANGPT2, ANKDD1A, ANKRD1, ANKRD11, ANKRD13B, ANKRD23, ANKS1B, ANP32A, ANXA1, ANXA2, ANXA3, AP2A2, AP2B1, AP2M1, AP3M2, APBA2, APH1B, APLP2, APOD, APOL3, APOL4, APOLD1, APP, ARFGAP1, ARHGAP27, ARHGAP29, ARHGAP32, ARHGAP33, ARHGAP44, ARHGEF10, ARHGEF3, ARID5B, ARK2C, ARL2, ARL4A, ARL6IP1, ARNT, ARPC1B, ARPC5L, ART4, ASAP1, ASAP2, ASF1B, ASXL3, ATF7IP, ATL1, ATN1, ATP11A, ATP5F1E, ATP5MC2, ATXN7, B2M, B3GNT7, BAALC, BACH2, BAZ2B, BCAR1, BCL6B, BCL7C, BCLAF1, BEND5, BICD1, BIRC7, BKGD, BLM, BMP2K, BMPR2, BRCA2, BUD23, C12orf42, C14orf132, C15orf61, C17orf58, C17orf67, C18orf54, C19orf18, C19orf33, C20orf204, C21orf91, C2CD4B, C2CD4D, C3orf52, C6orf141, C8orf58, CA11, CA8, CALCOCO1, CALCRL, CALD1, CALHM2, CALM1, CALU, CAMSAP2, CAPN10, CAPN15, CAPN2, CAPNS1, CAPZB, CARD19, CARD6, CARHSP1, CASKIN2, CASP10, CASP4, CAST, CASTOR1, CATSPER1, CAV1, CAV2, CAVIN1, CAVIN2, CAVIN3, CBX3, CCDC136, CCDC141, CCDC169, CCDC80, CCDC85B, CCDC88A, CCDC91, CCL16, CCL2, CCL21, CCM2L, CCN1, CCNC, CCND1, CCNG2, CCNI, CCR2, CCSER2, CCT8, CD109, CD151, CD163L1, CD200, CD274, CD34, CD3E, CD3G, CD46, CD59, CD9, CDC25B, CDC34, CDC42, CDC42BPA, CDC42EP2, CDC42EP5, CDC50A, CDH11, CDH22, CDH24, CDH5, CDK17, CDK2AP1, CDKL1, CDKN1C, CDKN2C, CDKN2D, CDON, CDR2L, CELF4, CELSR1, CEP112, CEP135, CEP164, CEP170, CEP68, CEP85L, CERS6, CETN3, CETP, CFAP251, CFAP54, CFL1, CHCHD1, CHD3, CHIC2, CHMP3, CHMP4A, CHRAC1, CHST1, CHST12, CHST14, CHST15, CHST2, CHST8, CHSY3, CIAO2B, CIBAR1, CINP, CIRBP, CISD1, CKAP2, CLDN11, CLDN5, CLEC2B, CLINT1, CLSTN1, CLSTN2, CMIP, CMKLR2, CMPK1, CMTM3, CNBP, CNIH4, CNKSR3, CNN3, CNPY4, CNRIP1, CNTNAP1, CNTNAP3B, COL23A1, COL4A1, COL4A2, COL5A2, COLEC12, COMMD6, COPS2, COPS9, CORO1C, COTL1, COX11, COX7A2L, CPAMD8, CPEB2, CPNE1, CPSF3, CRACR2B, CREB5, CRIM1, CRIP2, CRTAC1, CRTAP, CSGALNACT1, CST6, CTBP2, CTDSPL, CTHRC1, CTNNA1, CTNNAL1, CTNNB1, CTNND1, CTTNBP2, CTTNBP2NL, CUEDC1, CUX1, CYB561D2, CYB5R3, CYB5R5, CYP46A1, CYRIA, CYTL1, DAAM1, DAB2, DAXX, DBN1, DCHS1, DCTN2, DDAH2, DDB2, DDIT4, DDX17, DDX24, DDX5, DEGS1, DELE1, DENND5A, DEPP1, DGAT1, DGKZ, DHODH, DIP2A, DIRAS3, DLC1, DLL1, DMTN, DMWD, DNAAF9, DNAJA1, DNAJB1, DNAJB4, DNAJC3, DNASE1L3, DNM3, DNMBP, DOC2B, DOCK1, DOCK5, DOCK6, DOCK8, DOCK9, DOP1A, DPF3, DPH3, DPYSL2, DPYSL3, DSCAML1, DTL, DUS1L, DUSP18, DUSP5, DUSP6, DYNC1I2, DYNLL1, DYNLRB2, DYNLT5, DYRK1B, EBF1, EBF3, ECE1, ECSCR, EDNRB, EEF1A1, EEF2, EEIG1, EFCAB14, EFCC1, EFEMP1, EFEMP2, EFHC1, EFNA5, EFNB2, EGFL7, EGFR, EGLN3, EHD1, EHD2, EID1, EIF2A, EIF2S2, EIF4A1, EIF4EBP2, ELAPOR2, ELK3, ELMO1, ELN, ELOVL5, ELP5, EMCN, EMG1, EMID1, EMILIN1, EML3, EMP1, EMP2, ENDOD1, ENG, ENTREP1, EOMES, EPB41L2, EPB41L4A, EPHA2, EPHB1, EPHB4, EPHX4, EPS15, EPS8L1, ERAL1, ERG, ERICH1, ERV3-1, ESAM, ETFRF1, ETS1, ETS2, EVA1C, EXOC3L1, EXT1, EXT2, F11R, F2RL3, FABP4, FABP5, FAM107B, FAM133B, FAM171A1, FAM171B, FAM174B, FAM221A, FAM228A, FAM229B, FAM241A, FAM43A, FAM89A, FAM89B, FAR1, FARS2, FAU, FBLIM1, FBLN2, FBN1, FBN2, FBXL7, FBXO22, FBXW5, FCF1, FEZ1, FGD5, FGFR1, FHL3, FIBCD1, FILIP1L, FKBP10, FKBP1A, FKBP8, FKBP9, FKTN, FLI1, FLNB, FLRT2, FLT4, FMNL3, FOSB, FOXJ1, FOXJ2, FOXP1, FRMD4B, FRMD6, FRY, FSCN1, FSTL1, FUS, FXYD5, FXYD6, FYN, FZD4, G6PC3, GABBR1, GABPA, GADD45GIP1, GALC, GALNT1, GALNT10, GALNT18, GARRE1, GAS6, GAS7, GATA2, GATD3, GCAT, GCC2, GGT5, GIMAP1, GIMAP4, GIMAP5, GIMAP6, GIMAP7, GIMAP8, GIPC2, GJA1, GJC2, GLIPR2, GLS, GLT8D2, GLTP, GMFG, GMPPB, GNAI2, GNAO1, GNAQ, GNAS, GNB1, GNB5, GNG11, GNG12, GNRH1, GOPC, GPM6A, GPR146, GPRC5B, GPS1, GRAP, GRIK1, GRK4, GRPEL2, GSC, GSN, GSTP1, GUK1, GYPC, H2AJ, H2AZ1, H3-3A, H4C3, HACE1, HAPLN3, HBZ, HDAC3, HDAC7, HDGFL3, HEBP2, HECW2, HEG1, HERC6, HES1, HIC1, HID1, HIF3A, HIP1, HIPK3, HIVEP3, HLA-A, HLA-B, HLA-E, HMBOX1, HMCN1, HMGB1, HMGN3, HNRNPA0, HNRNPA1, HNRNPA2B1, HNRNPA3, HNRNPD, HNRNPK, HNRNPM, HOMER3, HOXA10, HOXA5, HOXA7, HOXB3, HOXB6, HOXB7, HOXD1, HOXD3, HOXD8, HOXD9, HS3ST1, HSF1, HSP90AA1, HSPA12B, HSPB1, HSPG2, HTRA1, HYAL2, HYCC1, ICA1, ICAM2, ID1, ID3, IDNK, IFI16, IFI27, IFI27L2, IFI6, IFITM2, IFITM3, IFNG, IFRD2, IFT122, IFT57, IGF1, IGF1R, IGFBP4, IGFBP5, IGFBP7, IGSF3, IKBKB, IKZF4, IL15RA, IL18BP, IL33, IL6ST, IL7, IL7R, ILRUN, IMPDH1, INO80C, INPP4A, INPP5D, INTS3, IPCEF1, IPO11, IPO7, IQCK, IQGAP1, IQSEC3, IRAK3, IRF2BPL, IRF9, ITGA2, ITGA3, ITGA5, ITGA6, ITGA9, ITGAE, ITGB1, ITGB4, ITIH5, ITPKB, ITPR3, ITSN1, IWS1, JAG1, JCAD, JHY, JPH3, JPH4, JRKL, JUN, JUNB, JUND, KALRN, KANK3, KARS1, KATNAL1, KBTBD11, KCNIP1, KCNN2, KCNN3, KCTD12, KCTD16, KCTD17, KDM6B, KDR, KIAA1614, KIAA1671, KIF17, KIF26A, KIF3C, KIF5C, KLC1, KLF15, KLF2, KLF4, KLF5, KLF6, KLHL14, KLHL3, KMT2E, KRTAP4-11, LAMA4, LAMB1, LAMC1, LAMC2, LAPTM4A, LAPTM5, LATS2, LAYN, LCK, LDB2, LEPROT, LGALS1, LGALS3, LGALS9, LHFPL6, LIF, LIMA1, LIMCH1, LIMS1, LKAAEAR1, LMBR1, LMCD1, LMNA, LMO2, LOX, LOXL1, LRMDA, LRP5, LRRC15, LRRC34, LRRC38, LRRC49, LRRC75A, LRRC8A, LRRFIP1, LRRN2, LRRN4CL, LTBP2, LTBP4, LTC4S, LTF, LUZP1, LY6H, LY96, LYL1, LYN, LYNX1, LYPD5, LZTFL1, MACF1, MACO1, MACROH2A1, MAD2L2, MAF, MAGI1, MALL, MAML1, MAML2, MAN1C1, MAP1B, MAP1LC3A, MAP3K1, MAP3K3, MAP4, MAP4K2, MAP4K4, MAP4K5, MAP6, MAPK7, MAPKBP1, MARCKSL1, MARK3, MARVELD1, MAST4, MATCAP1, MBD6, MBNL1, MBNL2, MBOAT2, MCM2, MCUB, MDFI, MDFIC, MDGA1, MEAK7, MEDAG, MEF2A, MEF2C, MEGF10, MEGF6, MEIS2, METAP2, METRNL, METTL25, METTL9, MFAP2, MFAP4, MFNG, MGAT5, MICAL2, MIDN, MINDY2, MIS18BP1, MKNK2, MLF1, MLXIP, MME, MMEL1, MMP14, MMP16, MMP17, MMP2, MMP24OS, MMRN1, MMRN2, MORF4L1, MORN4, MOV10L1, MPP7, MPRIP, MRAS, MRPL11, MRPL28, MRPL40, MRPS18C, MRPS25, MS4A1, MSMP, MSRB3, MTERF3, MTMR2, MTPN, MTURN, MTUS1, MXD4, MXRA7, MYADM, MYCT1, MYH10, MYH9, MYL12A, MYL12B, MYL6, MYL6B, MYLK2, MYO1C, MYO5C, MYO7B, MYSM1, NAA38, NAALAD2, NALCN, NAP1L1, NARF, NASP, NAV1, NAV3, NAXE, NBEA, NBL1, NCBP2AS2, NCBP3, NCOR1, NDNF, NDRG1, NDUFA10, NDUFA8, NDUFB3, NDUFS3, NEDD1, NEDD4, NEDD8, NEIL1, NEK10, NEK11, NETO2, NFAT5, NFIA, NFIB, NFIC, NFIX, NFKBIZ, NIBAN1, NICOL1, NID1, NINL, NKAIN4, NME5, NMT2, NNMT, NOL11, NOL4L, NOP53, NOS3, NOTCH1, NOVA1, NOVA2, NPDC1, NPIPA2, NPNT, NPPA, NPPC, NPR1, NPTXR, NR2F1, NR2F2, NRAS, NRDC, NRG2, NRN1, NRP2, NRSN2, NSL1, NT5E, NTS, NUBP2, NUCLEOLIN, NUDCD2, NUDT3, NUDT4, NXN, OAF, OAT, ODF2L, OLFM1, OLFML1, OLFML2A, OMG, OSBP2, OSBPL10, OSBPL5, OSTF1, OXA1L, OXCT1, P3H2, P4HA3, PABPC1, PABPC4, PALD1, PALM, PAM, PAPLN, PARD6G, PARL, PARVA, PARVB, PCBP2, PCDH12, PCDH17, PCDH7, PCDHB10, PCDHB12, PCDHB15, PCDHB2, PCLO, PCMT1, PCMTD2, PCSK7, PDE1C, PDE2A, PDE7B, PDGFA, PDIA5, PDLIM2, PDLIM3, PDLIM4, PDLIM7, PDPN, PEA15, PEAK1, PEAR1, PEBP4, PET100, PFDN5, PFKP, PFN1, PGAP4, PGF, PGLS, PGM2, PGM2L1, PGM5, PGRMC2, PHACTR2, PHACTR4, PHC1, PHF2, PHPT1, PHTF1, PIEZO1, PIEZO2, PIK3IP1, PIK3R3, PINK1, PINLYP, PIP4P2, PITPNA, PKD1, PKIG, PKM, PKN3, PLA2G12A, PLA2G4C, PLAAT3, PLAC9, PLCD3, PLCE1, PLCG1, PLCL2, PLD2, PLEKHA4, PLEKHG1, PLEKHG5, PLEKHO2, PLK2, PLPP3, PLRG1, PLSCR4, PLXDC2, PLXNA2, PLXNA4, PLXND1, PMEPA1, PMP22, PNISR, PNP, PNPLA2, PODXL, POFUT4, POGLUT2, POLD2, POLR2A, POLR2F, POLR2L, POLR3GL, POP4, POP5, POPDC1, PPFIBP1, PPIA, PPIL1, PPIL6, PPL, PPM1F, PPM1L, PPP1R12A, PPP1R13L, PPP1R15A, PPP1R16B, PPP1R18, PPP1R2, PPP2CB, PPP2R3C, PPP2R5A, PPP3CC, PRCP, PRDM2, PRDM5, PRELID2, PRICKLE1, PRKAG1, PRKAR1A, PRKAR1B, PRKAR2A, PRKCH, PRMT2, PROCR, PROX1, PRR5, PRR5L, PRSS23, PRTFDC1, PRUNE2, PRXL2A, PSIP1, PSMA7, PSMD12, PSMG1, PSMG3, PSORS1C1, PTCHD4, PTGDS, PTMA, PTMS, PTPN14, PTPRB, PTPRE, PTPRM, PTPRN2, PTPRS, PTS, PTTG1IP, PTX3, PXDN, PXK, PXN, PYHIN1, PYURF, QKI, QSER1, QSOX1, RAB11A, RAB11FIP5, RAB12, RAB1A, RAB1B, RAB31, RAB3D, RAB4B, RAB5IF, RAB6B, RAB8B, RABAC1, RABL6, RAC1, RAG1, RAI1, RALA, RALGAPA2, RALGDS, RAMP2, RAMP3, RAPGEF5, RARS1, RASA3, RASGEF1A, RASGRF1, RASGRP3, RASIP1, RASSF3, RASSF9, RAVER1, RBBP4, RBFOX2, RBM20, RBM23, RBM26, RBM38, RBM39, RBM4, RBM5, RBMS1, RBMS2, RBMS3, RBP1, RBPMS, RCBTB1, RECK, REEP1, REEP3, RELN, REP15, RERE, REXO2, RFTN2, RFX1, RFX3, RGL2, RGS16, RGS17, RHOA, RHOC, RHOJ, RIMKLB, RIPK3, RIPOR1, RIT1, RLN2, RMND5A, RNASEH2C, RNF145, RNF175, RNFT2, RNPEP, ROBO3, ROBO4, ROPN1L, RPGRIP1, RPL11, RPL12, RPL13, RPL13A, RPL15, RPL18, RPL18A, RPL21, RPL22, RPL24, RPL26, RPL27A, RPL28, RPL29, RPL3, RPL31, RPL32, RPL34, RPL35A, RPL36, RPL37A, RPL38, RPL41, RPL5, RPL6, RPL7A, RPL7L1, RPL9, RPLP2, RPS11, RPS12, RPS13, RPS15, RPS15A, RPS16, RPS19, RPS2, RPS21, RPS23, RPS24, RPS25, RPS27A, RPS27L, RPS28, RPS29, RPS3, RPS5, RPS6, RPS6KA2, RPS6KB2, RPS7, RPS8, RPSA, RRP15, RSF1, RSPH4A, RSRP1, RTL10, RTN4RL1, RUNX1T1, RWDD1, S100A10, S100A11, S100A13, S100A16, S100A3, S100A6, S1PR1, SASH1, SBF2, SBSPON, SCAMP3, SCARA3, SCARF1, SCARF2, SCGB3A1, SCN1B, SCN3A, SCN3B, SCN9A, SCRN1, SCUBE2, SDC3, SDCCAG8, SDHAF1, SEC61G, SEC62, SELENOM, SELENON, SELENOW, SEMA3A, SEMA3D, SEMA3F, SEMA4C, SEMA6A, SEMA6D, SERBP1, SERPINB9, SERPINH1, SERTAD1, SF3B6, SFRP1, SFXN3, SFXN4, SGCB, SGIP1, SGSM1, SH2B1, SH2B3, SH2D3C, SH3BGRL3, SH3BP2, SH3BP5, SH3GL1, SH3GLB1, SH3PXD2A, SH3PXD2B, SH3RF3, SH3TC1, SHANK3, SHC1, SHE, SHISA2, SHOC2, SIKE1, SIRPA, SKAP2, SKIC3, SKIL, SLC16A11, SLC17A7, SLC24A1, SLC25A36, SLC26A4, SLC27A3, SLC2A3, SLC35D2, SLC35E4, SLC35G2, SLC38A1, SLC38A2, SLC41A1, SLC41A3, SLC43A2, SLC44A2, SLC45A1, SLC45A3, SLC4A7, SLC60A1, SLC6A6, SLC75A1, SLC7A1, SLC9A1, SLC9A9, SLC9D1, SLCO2B1, SLF2, SLFN12, SMAD1, SMAD9, SMAGP, SMARCD1, SMC4, SMIM13, SMIM30, SMIM7, SMTN, SMURF2, SNCAIP, SNCB, SNCG, SNTB2, SNX27, SOCS2, SOCS3, SON, SOX11, SOX18, SOX4, SOX7, SP6, SPAAR, SPARC, SPATA18, SPATA2, SPATA6, SPATS2, SPHK1, SPINDOC, SPIRE1, SPNS2, SPNS3, SPR, SPRY1, SPSB4, SPTAN1, SPTBN1, SPTLC2, SREK1, SRGAP1, SRGAP3, SRI, SRP14, SRSF11, SSB, SSBP2, SSBP3, SSH1, ST6GALNAC4, ST8SIA1, STAB1, STAB2, STARD3NL, STING1, STK17B, STK33, STMN1, STMP1, STOML2, STON2, STOX2, STUB1, STX2, STX7, STXBP1, STXBP5, STYX, SULF2, SUMO4, SV2A, SV2B, SVIL, SVIP, SYCE1L, SYNE1, SYPL1, SYS1, SYT11, SYT15, TACC1, TACSTD2, TAL1, TAMALIN, TANC2, TAOK2, TAX1BP3, TBC1D19, TBC1D4, TBC1D5, TBCB, TBX1, TC2N, TCF12, TCF4, TCF7L1, TCTN2, TEAD2, TECPR1, TECPR2, TEK, TESPA1, TEX30, TFF3, TFG, TFPI, TGFB1, TGFB1I1, TGFBR2, TGFBR3, TGFBRAP1, TGM2, TGS1, THAP10, THBD, THEMIS, THSD1, THSD4, THSD7A, TIE1, TIMCC, TIMP2, TIMP3, TIPE1, TIPE3, TJP1, TK2, TLE4, TLL1, TLL2, TLR4, TM2D3, TM4SF1, TM4SF18, TM6SF1, TMA7, TMED3, TMEM100, TMEM109, TMEM165, TMEM17, TMEM204, TMEM217, TMEM219, TMEM225B, TMEM231, TMEM233, TMEM25, TMEM255B, TMEM258, TMEM44, TMEM50A, TMEM50B, TMEM91, TMEM94, TMOD1, TMOD2, TMSB10, TMTC2, TMX1, TNFAIP1, TNFRSF10C, TNFRSF10D, TNFRSF11A, TNIP3, TNPO1, TNRC6B, TNS1, TNXB, TOM1L2, TOMM22, TOMM5, TP53I11, TPBG, TPGS2, TPM3, TPM4, TPRKB, TPT1, TRABD2B, TRAF3IP2, TRAPPC1, TREX1, TRIB2, TRIM22, TRIM27, TRIOBP, TRIP13, TRMT9B, TSC22D1, TSC22D2, TSG101, TSHZ3, TSN, TSPAN11, TSPAN14, TSPAN15, TSPAN18, TSPAN3, TSPAN4, TSPAN5, TSPAN9, TSPO, TTC21A, TTC28, TTLL3, TTN, TUBA1A, TUBA1B, TUBB2B, TUBB6, TULP4, TUSC3, TVP23C, TXNDC12, TXNL4B, TXNRD2, TYRO3, U2AF1, UBA52, UBB, UBC, UBE2Q2, UBE3D, UBL5, UBTD1, UBTF, UNC13D, UNC5A, UNC5B, UPF3A, UPK3B, USHBP1, USP14, USP53, UTRN, VAMP2, VAMP3, VAMP5, VAT1, VAV3, VCL, VDAC3, VEPH1, VEZF1, VGLL4, VIM, VLDLR, VPS29, VPS35L, VPS37B, VPS72, VSTM4, WARS1, WASF2, WBP2, WDR47, WDR54, WFS1, WIPF1, WLS, WSB1, WWOX, WWTR1, XXYLT1, YBX3, YES1, YPEL1, YWHAB, YWHAE, YWHAG, YWHAH, ZBTB38, ZBTB4, ZBTB46, ZBTB7C, ZDHHC12, ZDHHC13, ZDHHC14, ZDHHC21, ZDHHC8, ZEB1, ZFHX3, ZFP36, ZFP36L2, ZFYVE21, ZMAT3, ZMYND8, ZNF296, ZNF385D, ZNF396, ZNF415, ZNF423, ZNF430, ZNF431, ZNF432, ZNF439, ZNF45, ZNF467, ZNF501, ZNF507, ZNF511, ZNF521, ZNF528, ZNF578, ZNF677, ZNF680, ZNF71, ZNF785, ZNF791, ZNF793, ZNF813, ZNF827, ZNF891, ZP2, ZPR1

Column: Data_Sheet_2.xlsx-Table_S6-Table_S6_Gene_list_of_each_cell_type_used_for_LDSC-cts_analysis_in_combined_HCC_scRNA-seq_data
Caption: (Ishigaki et al., 2020). The details of the two GWAS data are provided in **Supplementary Table 1**  Click here for additional data file
Genes (2151): A1BG, A1CF, AADAC, AAMDC, AAMP, AARS1, ABAT, ABCA5, ABCA6, ABCA8, ABCB1, ABCB4, ABCB8, ABCC2, ABCC3, ABCC6, ABCD3, ABCF1, ABCG5, ABCG8, ABHD11, ABHD14B, ABHD2, ABT1, ACAA1, ACAA2, ACACA, ACADM, ACADS, ACADSB, ACAT1, ACAT2, ACBD3, ACBD4, ACLY, ACMSD, ACO1, ACOT12, ACOT13, ACOT2, ACOT4, ACOT8, ACOX1, ACOX2, ACP1, ACSF2, ACSL1, ACSM1, ACSM2A, ACSM2B, ACSM5, ACSS2, ACSS3, ACTL6A, ACTR3C, ACY1, ACY3, ADCK5, ADH1A, ADH1B, ADH1C, ADH4, ADH5, ADH6, ADHFE1, ADI1, ADK, ADRM1, ADSL, ADSS1, AFDN, AFG3L2, AFM, AFMID, AFP, AGMAT, AGMO, AGPAT1, AGPAT2, AGT, AGTR1, AGXT, AGXT2, AHCY, AHSG, AIFM2, AIG1, AIMP1, AIMP2, AJUBA, AK1, AK2, AK3, AK4, AKAP1, AKR1A1, AKR1B10, AKR1C1, AKR1C2, AKR1C3, AKR1C4, AKR1D1, AKR7A2, AKR7A3, AKT1S1, ALAD, ALAS1, ALB, ALDH1A1, ALDH1B1, ALDH1L1, ALDH2, ALDH3A2, ALDH4A1, ALDH5A1, ALDH6A1, ALDH7A1, ALDH8A1, ALDOB, ALDOC, ALG12, ALG14, ALG3, ALG5, ALG6, ALG8, ALKBH2, AMBP, AMDHD1, AMN, AMT, ANAPC11, ANAPC13, ANG, ANGPTL3, ANGPTL4, ANGPTL8, ANKRD46, ANPEP, ANTKMT, ANXA10, ANXA13, ANXA4, ANXA9, AOX1, AP1M2, AP1S1, APCS, APEH, APEX1, APH1A, APIP, APMAP, APOA1, APOA2, APOA5, APOB, APOC1, APOC2, APOC3, APOE, APOF, APOH, APOM, AQP11, AQP3, AQP9, ARFIP2, ARG1, ARHGEF26, ARHGEF35, ARL1, ARL16, ARL4D, ARMC1, ARPC1A, ARV1, ASGR1, ASGR2, ASL, ASPDH, ASPH, ASPSCR1, ASS1, ATAD2, ATF5, ATF7IP2, ATIC, ATL2, ATOX1, ATP1B1, ATP2B2, ATP5F1A, ATP5F1B, ATP5F1C, ATP5IF1, ATP5MC1, ATP5MC3, ATP5ME, ATP5MF, ATP5MJ, ATP5MK, ATP5PD, ATP5PF, ATP6V0E2, ATP6V1C1, ATPAF1, ATRN, AUP1, AURKAIP1, AZGP1, AZIN1, B4GALT7, BAAT, BABAM1, BAD, BAG2, BAG4, BAG6, BAIAP2L1, BAMBI, BANF1, BBOX1, BCCIP, BCHE, BCKDHB, BCL2L10, BCL2L12, BDH1, BET1, BHMT, BHMT2, BKGD, BMI1, BNIP3, BOD1, BOK, BOLA1, BOLA3, BORCS7, BPHL, BPNT1, BPNT2, BRIX1, BTD, BUD23, BYSL, C15orf40, C15orf61, C17orf58, C17orf75, C18orf32, C19orf12, C1R, C1RL, C1S, C1orf115, C1orf122, C1orf35, C1orf53, C2, C2orf72, C3, C4BPA, C4BPB, C5, C6, C6orf136, C6orf89, C8A, C8B, C8G, C8orf33, C8orf76, C8orf82, C9, CA5A, CACFD1, CADM1, CALR, CAMK2N1, CANX, CAP2, CAPN5, CARHSP1, CAT, CBLC, CBR1, CBR4, CBS, CCDC167, CCDC34, CCDC47, CCDC51, CCHCR1, CCL15, CCL16, CCNB1IP1, CCNC, CCNG1, CCS, CCT2, CCT3, CCT5, CCT6A, CCT7, CD2AP, CD46, CDC34, CDC42EP1, CDC5L, CDH1, CDH2, CDHR5, CDK10, CDK4, CDK5, CDK5RAP3, CDO1, CEACAM1, CEBPA, CEBPD, CEBPG, CENPV, CEP57, CEP70, CERS2, CERS4, CES1, CES2, CFAP68, CFB, CFDP1, CFH, CFHR1, CFHR2, CFHR3, CFHR4, CFHR5, CFI, CFL2, CGN, CGNL1, CGREF1, CHCHD1, CHCHD10, CHCHD2, CHCHD4, CHCHD5, CHCHD7, CHD1L, CHDH, CHI3L1, CHMP4C, CHP1, CHPF, CHPT1, CHRDL2, CHST13, CIAO2A, CIART, CIB1, CIDEB, CILK1, CISD1, CISD2, CISD3, CKAP4, CKS1B, CLDN1, CLDN12, CLDN14, CLDN15, CLDN3, CLDN4, CLDN7, CLGN, CLINT1, CLPTM1, CLPTM1L, CLPX, CLTC, CLU, CLUH, CLYBL, CMAS, CMBL, CMPK1, CMSS1, CMTM8, CNGA1, CNIH1, CNIH4, CNKSR3, CNOT11, CNPY2, COA3, COA4, COA5, COA6, COA7, COASY, COBL, COBLL1, COG3, COIL, COMMD3, COMMD4, COMMD5, COPA, COPRS, COPS5, COPZ1, COQ10A, COQ3, COQ5, COQ8A, COQ9, COX11, COX14, COX16, COX17, COX20, COX5A, COX5B, COX6A1, COX6B1, COX6C, COX7A2, COX7B2, COX7C, COXFA4, CP, CPB2, CPD, CPN1, CPN2, CPNE3, CPQ, CPS1, CPT2, CRAT, CRB3, CREB3L3, CRELD1, CRELD2, CRIP3, CRIPTO, CRLS1, CROT, CRP, CRYAA, CRYL1, CRYM, CRYZ, CSE1L, CSNK2B, CTH, CTPS1, CTSF, CTTN, CUTA, CXADR, CXXC5, CYB561D2, CYB5A, CYB5R1, CYC1, CYP17A1, CYP27A1, CYP2A6, CYP2A7, CYP2C18, CYP2C8, CYP2C9, CYP2D6, CYP2E1, CYP2J2, CYP39A1, CYP3A5, CYP4A11, CYP4A22, CYP4F11, CYP4F12, CYP4F2, CYP4F3, CYP51A1, CYP7A1, CYP7B1, CYP8B1, CYSTM1, DAD1, DAG1, DAO, DAP, DAP3, DAXX, DBI, DBNDD1, DCAF11, DCAF13, DCAF4L2, DCAF6, DCPS, DCTPP1, DCUN1D4, DCXR, DDAH1, DDC, DDIT3, DDOST, DDRGK1, DDT, DDX1, DDX49, DDX56, DECR1, DECR2, DEFB1, DENND10, DEPDC7, DERA, DERL1, DESI1, DEXI, DGAT1, DGAT2, DGCR6, DGCR6L, DHCR24, DHCR7, DHFR, DHODH, DHRS1, DHRS11, DHRS2, DHRS3, DHRS4, DHRS4L2, DHRS7, DHTKD1, DHX29, DIO1, DLD, DMGDH, DMRTA1, DNAAF2, DNAH14, DNAJA3, DNAJB11, DNAJC19, DNAJC22, DNAJC25, DNAJC3, DNALI1, DNPEP, DNPH1, DPAGT1, DPH2, DPH3, DPH5, DPM2, DPM3, DPP4, DPY19L4, DPY30, DPYS, DSG2, DSP, DST, DTNA, DTYMK, DUS1L, DUSP23, DUSP3, DXO, DYNC2I2, EBAG9, EBNA1BP2, EBPL, ECE2, ECH1, ECHDC1, ECHDC2, ECHDC3, ECHS1, ECI1, ECI2, ECSIT, EEF1E1, EFNA1, EFNA4, EFR3A, EGFR, EGLN1, EHHADH, EHMT2, EI24, EIF2AK1, EIF2D, EIF3B, EIF3E, EIF3H, EIF3I, EIF4E2, EIF4EBP1, EIF4G1, EIF6, ELF3, ELOC, ELOVL2, ELOVL5, ELOVL6, EMC2, EMC3, EMC4, EMC7, EMG1, ENAH, ENDOG, ENO1, ENOSF1, ENPP1, ENSA, ENTPD5, ENY2, EPB41L5, EPHX1, EPHX2, EPRS1, EPS8L2, ERAL1, ERBB3, ERG28, ERGIC1, ERGIC3, ERI3, ERICH5, ERLIN2, ERP29, ERRFI1, ESD, ESF1, ESPN, ESRP2, ESRRA, ETFA, ETFB, ETFRF1, ETNK2, ETNPPL, EVA1A, EXOSC4, EXOSC5, EXT1, F10, F11, F11R, F12, F13B, F2, F5, F7, FAAH, FABP1, FADS1, FADS2, FAH, FAHD1, FAHD2A, FAM114A1, FAM162A, FAM174C, FAM3B, FAM50B, FAM8A1, FARS2, FARSB, FASN, FASTK, FASTKD4, FBP1, FBXL6, FBXO17, FBXO2, FBXO22, FBXO9, FBXW5, FDFT1, FDPS, FDX1, FETUB, FGA, FGB, FGF21, FGFR4, FGG, FGGY, FGL1, FH, FHIT, FIS1, FKBP11, FKBP2, FKBP3, FLAD1, FLOT1, FMO3, FMO5, FN1, FN3K, FNDC4, FOXA1, FOXA2, FOXA3, FOXP4, FOXRED1, FRK, FSAF1, FST, FTCD, FTL, FUCA2, FUOM, FURIN, FXYD1, FYB2, FZD5, G6PC1, GADD45A, GALE, GALK1, GALK2, GALT, GAMT, GAPDH, GAS2, GATD3, GATM, GBE1, GBP7, GC, GCAT, GCDH, GCHFR, GCKR, GCLC, GCLM, GCSH, GDA, GDF15, GEMIN6, GEMIN7, GET1, GFM1, GFM2, GFUS, GGCT, GGCX, GGH, GHITM, GID8, GLDC, GLI4, GLMP, GLO1, GLRX2, GLRX5, GLT8D1, GLTPD2, GLUD1, GLYAT, GLYATL1, GLYCTK, GMDS, GMNN, GMPPA, GNG12, GNMT, GNPAT, GNPNAT1, GOLM1, GOLPH3, GOLT1A, GOT1, GOT2, GPAA1, GPAM, GPANK1, GPATCH4, GPC6, GPD1, GPHRA, GPLD1, GPR37, GPR88, GPRC5C, GPS1, GPT, GPT2, GPX2, GPX3, GPX4, GRB14, GRB7, GRHL1, GRHPR, GRINA, GRPEL1, GRTP1, GSDMD, GSS, GSTA1, GSTA2, GSTA4, GSTK1, GSTM3, GSTM4, GSTO1, GSTZ1, GTF2H5, GTPBP4, GUCA2B, GUCD1, H1-0, H1-2, H2AC18, H2AC6, H2BC12, H2BC5, H6PD, HAAO, HABP2, HACD2, HACD3, HACL1, HACL2, HADH, HADHA, HADHB, HAGH, HAL, HAO1, HAX1, HDDC3, HDGF, HDHD3, HDHD5, HDLBP, HEBP2, HES6, HGD, HHEX, HIBADH, HIBCH, HIGD1A, HINT1, HINT2, HJV, HKDC1, HLF, HLTF, HMBS, HMGA1, HMGCL, HMGCR, HMGCS1, HMGCS2, HNF4A, HOMER2, HOOK1, HP, HPD, HPGD, HPN, HPR, HPX, HRCT1, HRG, HSBP1L1, HSD17B11, HSD17B13, HSD17B2, HSD17B4, HSD17B6, HSD17B7, HSD17B8, HSD3B7, HSDL2, HSF1, HSP90B1, HSPA5, HSPA9, HSPBP1, HSPE1, HTATIP2, HYAL1, HYI, HYOU1, IARS1, IARS2, IBTK, IDH1, IDH2, IDI1, IDNK, IFITM3, IFRD2, IFT20, IFT25, IFT27, IFT43, IGF2BP2, IGF2BP3, IGFBP1, IGFBP2, IGSF23, IGSF8, IL17RB, IL32, IL6R, ILF2, ILRUN, IMMP1L, IMMP2L, IMP3, IMP4, IMPA1, IMPA2, INSIG1, INSIG2, IQGAP2, IRF2BP2, IRF6, IRS1, ISCA2, ISOC1, ISOC2, ITIH1, ITIH2, ITIH3, ITIH4, IVD, IYD, JAGN1, JMJD4, JTB, KANK1, KCNC2, KCTD3, KDELR2, KDELR3, KGD4, KHDRBS3, KHK, KIF21A, KIF22, KLB, KLC4, KLF15, KLHDC2, KLHDC3, KLHDC9, KLKB1, KNG1, KRT10, KRT18, KRT7, KRT8, KRTCAP2, LACTB2, LAD1, LAMTOR2, LAMTOR5, LAPTM4B, LARP1B, LARP4, LBP, LCAT, LCN2, LDHA, LDHD, LEAP2, LECT2, LEPR, LGALS4, LGR4, LHPP, LIN7A, LIPC, LIPG, LLGL2, LMAN1, LMAN2, LMO7, LONP1, LPCAT3, LPGAT1, LPIN2, LRATD2, LRG1, LRP6, LRPPRC, LRRC28, LRRC42, LRRC59, LRRC61, LSM1, LSM2, LSM3, LSM4, LSM5, LSR, LSS, LTAP1, LURAP1L, LYPLA1, LYPLA2, LYPLAL1, LYRM1, LYRM4, MACO1, MACROD1, MAD2L1BP, MAD2L2, MAF1, MAGEF1, MAGOHB, MAL2, MALSU1, MAN1A1, MANBAL, MANF, MAP3K13, MAP7, MAPK14, MAPK6, MARVELD2, MARVELD3, MASP1, MASP2, MAT1A, MBL2, MCCC1, MCCC2, MCEE, MCFD2, MCRIP2, MCUR1, MDH1, MDH2, MDK, MEA1, MECR, MED30, MED8, MESD, MESP1, MEST, MET, METTL23, METTL25B, METTL26, METTL5, MGAT4B, MGMT, MGST1, MGST2, MIA3, MICOS13, MIEN1, MIF, MIX23, MKKS, MLEC, MLF2, MLIP, MLPH, MLX, MLXIPL, MMAB, MMUT, MOCOS, MOCS2, MOGAT3, MORN2, MOSPD3, MPC1, MPC2, MPI, MPLKIP, MPST, MPV17L, MRPL11, MRPL12, MRPL13, MRPL14, MRPL15, MRPL16, MRPL19, MRPL2, MRPL20, MRPL21, MRPL22, MRPL23, MRPL24, MRPL27, MRPL28, MRPL3, MRPL34, MRPL35, MRPL36, MRPL37, MRPL4, MRPL40, MRPL41, MRPL42, MRPL43, MRPL45, MRPL46, MRPL47, MRPL48, MRPL51, MRPL52, MRPL55, MRPL57, MRPL58, MRPL9, MRPS10, MRPS11, MRPS12, MRPS14, MRPS15, MRPS16, MRPS17, MRPS18A, MRPS18B, MRPS18C, MRPS2, MRPS21, MRPS22, MRPS23, MRPS25, MRPS26, MRPS27, MRPS28, MRPS30, MRPS33, MRPS34, MRPS35, MRPS5, MRPS7, MRS2, MRTO4, MSMO1, MSRB1, MSRB2, MST1, MSTO1, MT1A, MTCH1, MTCH2, MTDH, MTERF3, MTFR1, MTHFD1, MTHFD2L, MTHFS, MTMR4, MTRES1, MTSS1, MTTP, MTX1, MTX2, MUC13, MVK, MYC, MYDGF, MYH14, MYO1B, MYO5B, MZT2A, MZT2B, NAA20, NABP2, NADK2, NAE1, NAGS, NAPRT, NARS1, NAT8, NAT9, NAXE, NCBP2AS2, NCOA2, NDFIP1, NDFIP2, NDRG1, NDRG2, NDUFA10, NDUFA12, NDUFA2, NDUFA5, NDUFA6, NDUFA8, NDUFAB1, NDUFAF1, NDUFAF2, NDUFAF3, NDUFAF4, NDUFAF6, NDUFAF8, NDUFB1, NDUFB10, NDUFB2, NDUFB3, NDUFB4, NDUFB5, NDUFB6, NDUFB7, NDUFB9, NDUFC1, NDUFC2, NDUFS1, NDUFS2, NDUFS3, NDUFS4, NDUFS6, NDUFS8, NDUFV1, NDUFV2, NDUFV3, NECAB3, NECTIN2, NECTIN3, NEDD4, NEDD4L, NEK6, NELFCD, NELFE, NENF, NEU1, NEU4, NFE2L1, NFIA, NFKBIL1, NFS1, NGEF, NHERF1, NHP2, NIPSNAP1, NIT1, NIT2, NLN, NME1, NME1-NME2, NME4, NNMT, NNT, NOC2L, NOL11, NOL7, NOP16, NOPCHAP1, NPW, NQO1, NQO2, NR0B2, NR1H4, NR1I3, NR2C2AP, NR2F6, NR5A2, NRBP2, NSFL1C, NSMCE2, NSUN2, NSUN5, NSUN6, NT5C, NT5C3B, NT5E, NTAQ1, NTHL1, NTPCR, NUBP2, NUCB2, NUCKS1, NUDC, NUDCD1, NUDCD2, NUDT12, NUDT16L1, NUDT5, NUDT7, NUDT8, NUDT9, NUPR1, OAF, OARD1, OCEL1, OCIAD1, OCIAD2, OCLN, ODC1, ODR4, OGFOD3, OLA1, OLFM2, OMA1, ONECUT1, ONECUT2, OPLAH, ORM1, ORM2, ORMDL2, ORMDL3, OS9, OSBPL9, OSGIN1, OSTC, OTUD7B, OXLD1, P4HA2, P4HB, PACSIN3, PAH, PAICS, PAIP1, PAK1IP1, PANK1, PANK3, PAQR9, PARD3, PARD6B, PARK7, PATJ, PAWR, PBLD, PC, PCBD1, PCCA, PCCB, PCK1, PCK2, PCOLCE2, PCSK6, PCSK9, PCTP, PCYOX1, PCYT2, PDCD5, PDCD6, PDHX, PDIA3, PDIA4, PDIA5, PDIA6, PDK2, PDLIM1, PDZK1, PDZK1IP1, PEBP1, PECR, PEG10, PEMT, PEPD, PERP, PET117, PEX11A, PEX11B, PEX13, PEX16, PEX19, PEX2, PEX6, PFDN2, PFDN6, PFN2, PGAP2, PGLYRP2, PGM1, PGP, PGRMC2, PHB1, PHB2, PHF3, PHGDH, PHPT1, PHYH, PHYHD1, PIGP, PIGR, PIGT, PIGU, PIH1D1, PIK3C2G, PIPOX, PKLR, PLA1A, PLA2G12A, PLA2G12B, PLCXD2, PLEKHA5, PLEKHF1, PLG, PLGLB1, PLGLB2, PLIN5, PLOD1, PLOD2, PLOD3, PLPBP, PLPP2, PLPP5, PLS1, PMF1, PMM1, PMPCA, PMVK, PNKD, PNPLA3, PNPO, POLD2, POLD4, POLDIP2, POLR1C, POLR2E, POLR2F, POLR2H, POLR2I, POLR2J, POLR2K, POLR2L, PON1, PON2, PON3, POP4, POP5, POP7, POR, PPA1, PPA2, PPARA, PPARGC1A, PPCS, PPIB, PPIC, PPIL1, PPP1R11, PPP1R14B, PPP1R16A, PPP1R1A, PPP1R35, PPP1R3C, PPP2R1B, PPP2R5A, PPP4R2, PPP6R2, PRADC1, PRAP1, PRCC, PRDX1, PRDX2, PRDX3, PRDX5, PRDX6, PREB, PRELID1, PRG4, PRICKLE4, PRKAA2, PRKAB2, PRKCSH, PRKDC, PRLR, PROC, PRODH2, PROS1, PROSER2, PROX1, PRPF6, PRPSAP1, PRRC1, PRXL2A, PSAT1, PSMA3, PSMA4, PSMA5, PSMB2, PSMB3, PSMB4, PSMB5, PSMB7, PSMC2, PSMC3, PSMC4, PSMC5, PSMD1, PSMD11, PSMD12, PSMD14, PSMD2, PSMD3, PSMD4, PSME3, PSMF1, PSMG1, PSMG3, PSMG4, PSPH, PTDSS1, PTGES2, PTGES3, PTGR1, PTGR2, PTMS, PTOV1, PTP4A1, PTPN3, PTPRF, PTPRK, PTRH2, PTS, PUF60, PUS3, PXDC1, PXMP2, PXMP4, PYCR1, PYCR3, PYGL, QDPR, QPRT, RAB11FIP4, RAB13, RAB17, RAB2A, RAB3C, RAB3IP, RAB40B, RAB4A, RAB5IF, RABEPK, RABGGTB, RAC3, RAD21, RAD23B, RALGPS2, RAMAC, RAMP1, RARRES2, RARS1, RASSF7, RB1CC1, RBCK1, RBIS, RBKS, RBM42, RBP4, RBP5, RCL1, RDH10, RDH11, RDH16, REEP6, RELN, REPIN1, RER1, RETREG2, RETSAT, RFC1, RFFL, RFNG, RGS14, RHBDD3, RHOBTB3, RHOD, RHOU, RHPN2, RIDA, RING1, RIOK1, RIOX2, RITA1, RMDN1, RNASE4, RNASEH1, RND1, RNF170, RNF181, RNF187, RNF43, RNF5, ROMO1, RORC, RPA3, RPF2, RPL26L1, RPL30, RPL7, RPL7L1, RPL8, RPLP0, RPN2, RPP21, RPP25L, RPP40, RPS18, RPS19BP1, RPS20, RPUSD3, RRAS2, RRBP1, RRP15, RRP36, RRP9, RRS1, RSAD1, RTKN, RTN4RL2, RTP3, RUVBL1, RUVBL2, S100A13, S100A14, S100A16, S100P, SAA1, SAA2, SAA4, SAC3D1, SACK1H, SALL1, SAR1B, SARDH, SAT2, SAYSD1, SC5D, SCAMP3, SCARB1, SCCPDH, SCD, SCGN, SCLY, SCOC, SCP2, SCRIB, SCRN2, SDC1, SDC2, SDC4, SDF2L1, SDHA, SDHAF1, SDHB, SDHC, SDHD, SDS, SDSL, SEC11C, SEC13, SEC14L2, SEC16B, SEC61A1, SEC61B, SEC63, SEL1L, SELENBP1, SELENOI, SELENOP, SELENOS, SEMA4G, SEPHS1, SEPHS2, SERINC2, SERINC5, SERPINA1, SERPINA10, SERPINA11, SERPINA3, SERPINA4, SERPINA5, SERPINA6, SERPINC1, SERPIND1, SERPINF1, SERPINF2, SERPING1, SETD7, SETD9, SF3B4, SF3B6, SFN, SFXN1, SFXN4, SFXN5, SGK2, SH2D4A, SH3BGRL2, SH3D19, SHARPIN, SHBG, SHD, SHLD2, SHMT1, SHMT2, SHROOM1, SHROOM3, SIGIRR, SIGMAR1, SIL1, SIRT5, SIVA1, SKIC8, SLC10A1, SLC16A1, SLC17A2, SLC17A3, SLC17A4, SLC17A9, SLC1A2, SLC22A1, SLC22A3, SLC22A7, SLC22A9, SLC23A1, SLC25A1, SLC25A10, SLC25A13, SLC25A15, SLC25A18, SLC25A20, SLC25A25, SLC25A33, SLC25A39, SLC25A4, SLC25A47, SLC27A2, SLC27A5, SLC28A1, SLC29A1, SLC2A2, SLC2A4RG, SLC30A1, SLC30A10, SLC33A1, SLC33A2, SLC35B1, SLC35B2, SLC35B3, SLC35C1, SLC35D1, SLC35D2, SLC37A4, SLC38A3, SLC38A4, SLC38A9, SLC39A1, SLC39A11, SLC39A14, SLC39A3, SLC39A5, SLC39A7, SLC43A1, SLC44A3, SLC46A1, SLC47A1, SLC4A2, SLC50A1, SLC51A, SLC5A6, SLC66A2, SLC67A1, SLC6A1, SLC7A2, SLC7A9, SLCO1B1, SLIRP, SLPI, SLX9, SMIM1, SMIM13, SMIM14, SMIM15, SMIM20, SMIM26, SMLR1, SMOC1, SMUG1, SMYD2, SMYD3, SNAP29, SNAP47, SNAPC5, SNF8, SNORC, SNRNP25, SNRNP48, SNRPA1, SNRPC, SNRPD3, SNRPE, SNRPF, SNTB1, SNU13, SNX4, SOD1, SORBS2, SORD, SORL1, SOWAHC, SOX9, SPATA32, SPATS2L, SPCS1, SPCS2, SPINK1, SPON2, SPP2, SPPL2A, SPR, SPRYD4, SPRYD7, SPSB1, SPTSSA, SQLE, SQSTM1, SRA1, SRD5A1, SRM, SRP9, SRPK1, SRPRB, SSBP1, SSR1, SSX2IP, ST13, ST6GAL1, STAMBP, STAP2, STARD10, STAU1, STEAP1, STEAP3, STIMATE, STK16, STK3, STMP1, STOML2, STRADB, STXBP6, SUB1, SUCLG1, SUCLG2, SUGCT, SULT1A1, SULT1A2, SULT2A1, SUPT4H1, SURF1, SURF4, SUSD4, SWI5, SYBU, SYNE4, SYPL1, SYVN1, TACO1, TAF11, TAF2, TAF9, TARS1, TARS2, TAT, TATDN1, TBC1D7, TBCA, TBCE, TBX3, TCAIM, TCEA1, TCEA2, TCEA3, TDO2, TDP2, TECR, TEN1, TERF1, TEX264, TEX30, TF, TFB2M, TFF2, TFG, TFPI, TFR2, TGFBR3L, TGM3, THAP7, THEM4, THEM6, THNSL2, THOP1, THRB, THRSP, THUMPD3, TIMCC, TIMM10, TIMM13, TIMM17A, TIMM50, TIMM8B, TIMM9, TIMMDC1, TINAG, TIPRL, TKFC, TKT, TLCD1, TLCD4, TLE1, TM4SF4, TM4SF5, TM7SF2, TM9SF2, TMBIM6, TMCC1, TMCO1, TMCO6, TMED10, TMED2, TMED5, TMED7, TMED9, TMEM101, TMEM106B, TMEM106C, TMEM126A, TMEM141, TMEM14A, TMEM14B, TMEM14C, TMEM150A, TMEM161A, TMEM167A, TMEM176A, TMEM176B, TMEM177, TMEM183A, TMEM192, TMEM203, TMEM205, TMEM208, TMEM220, TMEM223, TMEM230, TMEM254, TMEM33, TMEM37, TMEM38B, TMEM41B, TMEM42, TMEM45B, TMEM50B, TMEM52, TMEM53, TMEM54, TMEM59, TMEM63B, TMEM64, TMEM68, TMEM70, TMEM82, TMEM86B, TMEM9, TMEM92, TMEM97, TMEM98, TMPRSS2, TMPRSS6, TMT1A, TMT1B, TMUB1, TMX2, TNFRSF12A, TNFSF10, TOB1, TOLLIP, TOM1L1, TOMM20, TOMM40, TOMM5, TOMM70, TOP1MT, TOR1AIP2, TOX3, TP53BP2, TP53INP1, TPD52, TPD52L1, TPMT, TPST2, TRAF4, TRAM1, TRAP1, TRAPPC6A, TRIAP1, TRIB1, TRIB3, TRIM15, TRIM16, TRIM24, TRIM27, TRIM55, TRIP6, TRIQK, TRMT10A, TRPM4, TRPM8, TRPT1, TRUB2, TSACC, TSEN15, TSFM, TSHZ2, TSKU, TSLIG1, TSN, TSPAN8, TST, TSTD1, TTC1, TTC32, TTC38, TTC39C, TTPA, TTR, TUBB, TUBB2A, TUBG1, TUFM, TUSC2, TWF1, TXN, TXN2, TXNDC17, TXNDC9, TXNL4A, TXNRD1, TXNRD2, UAP1, UBD, UBE2K, UBE2V2, UBIAD1, UBXN2B, UCHL3, UCHL5, UFC1, UGDH, UGP2, UGT1A1, UGT2A3, UGT2B10, UGT2B11, UGT2B15, UGT2B17, UGT2B4, UGT2B7, UGT3A1, UHMK1, UMPS, UPB1, UQCC2, UQCC3, UQCC5, UQCC6, UQCR10, UQCRB, UQCRC1, UQCRFS1, UQCRH, UQCRQ, UROD, USE1, UTP23, VARS1, VDAC1, VDAC3, VEGFA, VIL1, VIRMA, VKORC1, VMA12, VNN1, VPS25, VPS28, VPS52, VPS72, VSIG10, VSNL1, VTN, WASHC5, WASL, WDR12, WDR18, WDR46, WEE1, WRNIP1, WWP1, XBP1, XDH, XPOT, XTBD1, XYLB, YARS1, YBEY, YDJC, YIF1A, YIF1B, YIPF1, YIPF3, ZBTB18, ZBTB20, ZBTB7B, ZCCHC9, ZCRB1, ZDHHC12, ZFAND1, ZFAND2B, ZFAND3, ZFAND6, ZFHX4, ZFPL1, ZFTRAF1, ZG16, ZHX1, ZKSCAN1, ZMAT5, ZMPSTE24, ZNF16, ZNF281, ZNF444, ZNF593, ZNF664, ZNF7, ZNF706, ZNF770, ZNHIT1, ZSCAN31
